Source: Rummagene, which extracts columns of genes from supplementary tables. Genes are given as human symbols even where the study used another organism, and not in the table's order.

Genes (284): CYFIP2 CYRIA MAP6 CLIP3 PDP1 SFXN5 FNTB CDH4 PADI2 WASF3 RAP1GAP2 PPP3R1 MTSS2 APBA2 DAB2IP CLSTN1 MAP1A SPANXC SCIN TSPAN7 LANCL2 SLAIN1 DIRAS2 RADX STXBP5L DYNC1I1 ARHGAP21 MAPK9 FRMD5 ANK3 PCBP3 SNAP91 DOCK10 FOCAD HSPA2 PHLDB1 ATL1 LHPP MVB12B ITPKA UBASH3B PI4KA TMEM132A PLXNB1 CADPS2 ARFGEF3 GPRC5B PSD3 CRB2 AGAP2 PKP4 AP1S1 MADD SNCG PPFIA3 NDRG3 RTN1 ATP6V0A1 CELSR2 ARPP19 NRCAM DGKG QKI DTNBP1 PPM1H KIF13B FAM171B PLCB4 DNAJC6 NECAP1 PHLPP1 STMN3 TMEM63A SATB2 CHN2 FBXO44 ARVCF CRMP1 ANK2 GABRA1 KIF5C ENOPH1 NEFL ATP2B1 FBLL1 HPCAL1 SH3GL3 PLCL2 CALB2 YWHAH TOMM34 ACHE KCNN2 CLIP2 KIF21A SEMA4D MAPRE3 ODF2 ARHGAP44 MAP4K4 KCND3 CNP ASPHD2 PEA15 KLC2 RIMS1 APC IQSEC2 PFN2 ABR DCLK2 ABCA2 STXBP1 MLLT11 PCLO COCH APLP1 MYO5A CPOX WASF1 CDK5 EDIL3 DNM1 CPNE5 NDRG4 SRCIN1 PPIP5K1 CHL1 NCAM1 SNCA FSCN1 CARNS1 MAPT PRKACB RASSF2 GYG2 FGF1 EPB41 NCEH1 ANLN TPPP PALM SLC1A3 NLGN4X STMN1 CHD5 CLASP2 PLXNB3 SV2A PPP3CA PRKCG CD99 RUFY3 CDR2L DNM3 PPM1E KCNAB2 KLC1 PLEKHA6 SCD GNAZ CALB1 CDK18 ATP1A2 PXK CKB ADD2 NSF RAPGEF5 EPB41L3 FBXO2 SPOCK2 PNMA2 CCP110 SCRN1 COL9A3 NIPA1 MAGI2 FAM171A1 CAMKK2 MAP2 NOVA2 DPYSL2 ITPKB EPHA5 ELOVL1 KIAA0513 DGKZ CCDC136 FGFR2 TRIM2 NCKIPSD CPNE2 MAP1B CNTNAP1 CIT SEC61A2 PIP4K2A NAPB MAPK8IP3 DTNA RTN3 ARHGAP23 ATP8A2 CACNA2D3 TUBG1 CERS1 PALM2AKAP2 MAP4 B4GAT1 CHD7 FEZ1 LLGL1 TUBA1A TLE4 CPE NCDN DLG2 MAPRE2 SPECC1 TMOD2 DPP10 ASTN1 FMNL2 PTK2B YWHAG GDI1 MTCL2 NUDT11 MPP2 RFX3 ROGDI MAN2A1 AGAP3 ANO8 TENM2 SYNJ1 PASK USP11 LRRN1 SPTBN2 KBTBD11 ANKS1B UCHL1 LANCL1 MAGED4 FMN2 LIMK1 POLB L1CAM SV2B DIRAS1 TSPAN9 DCLK1 PAK1 PREPL FAM168A PACC1 EPHB1 SEZ6L2 AMPH SPTBN4 CACNB3 INPP5F CRYM KIF1A ALS2 SLC39A10 ATP9A WDR47 HSPA12A FAT2 MBP PRKCZ CNKSR2 LMO4 RGS12 SCN1B TMEM181 CA8 EFR3B AP3B2 HABP4 PLCL1
Column: mmc1.xlsx-Cell_line-Gene_names_y

Genes (5): MAGED4 SCRN1 MAP1A MTCL2 APC
Column: mmc3.xlsx-Cell_line_TAA-Gene_names_y

Genes (216): ATXN2L DEK RUNX1 MDM2 NRAS GAS7 LUZP1 AIM2 HPSE SON GPNMB HMGN1 SOX11 THOC6 PCBP2 LPGAT1 XBP1 TP53 TPI1 EPHA2 NCBP3 NFATC2 HMMR FMNL1 BCR CCDC88B TOP2A PRDX5 GIGYF2 KLF2 RGS5 SCAP MRPL28 TPBG CTSH MYO1B N4BP2 SUPT7L CDKN1A CTNNB1 IRS2 MATN2 H3-3A KRAS EFTUD2 TRIM68 NIN RSRP1 GRK2 RBM14 SYNPO ARHGAP17 MAGED4 CDK12 KANSL3 SART3 RREB1 CDK4 ZNF106 OS9 CA9 MUC2 SETD2 MCL1 PGK1 CASP8 JUP IGF2BP3 SLTM SNRPD1 ALDH1A1 MAP3K11 SRSF7 TPM4 TOR3A SRRM2 TYMS DDR1 RERE ARHGAP30 ABCC3 LSP1 ANXA2 NCOR2 HMOX1 TAPBP OAS3 HNRNPL MTCL2 RALGAPB ANKRD17 WDR46 NCOA1 EP300 NSD3 AKAP13 NPM1 MELTF TRAPPC1 MEFV DSCAML1 ERBB2 UBE2V1 PAK2 EEF2 ETV6 MAP1A TOP2B HSPA1B BTBD2 OGT RBM17 SVIL KLF10 BCAP31 RARA ARHGAP45 CCND1 CSNK1A1 MET CPSF1 MSLN SPA17 FOXO1 WNK2 NOB1 RPS2 STAT1 CHAF1A MACF1 CDK1 UBXN11 MORC2 RBM15 MAP7D1 PRAME SLC46A1 FNDC3B TNS3 HSPB1 SFMBT1 LRP1 NIFK PTPRK BCL2L1 ABI2 ABL1 BST2 NFYC POLR2A PARP12 HAUS3 CEP95 KMT2A ADAM17 MIIP ITPR2 ITGB8 NUP214 ZNF395 TGFBR2 SDCBP PLIN2 CASP5 PAPOLG MYL9 MMP14 ACP3 SCRN1 CCNB1 ETV5 ACTN4 TBC1D9B WT1 PA2G4 HIVEP2 SS18 RCSD1 SOX4 UBR4 CYP1B1 KLK3 VPS13D ACRBP C6orf89 MEF2D EGFR STRAP ZC3H14 ARID1B RTCB LGALS3BP XPO1 HERC1 ATIC SPEN RPSA CCNI ATXN2 SF3B1 TSPYL1 SIK1 SKI RPA1 LRRC41 FN1 SART1 TBC1D10C NELFA MFGE8 APC DNAJC8 ATR F2R PLEKHM2 RPL10A
Column: mmc3.xlsx-PE_TAA-Gene

Genes (121): AGAP3 PAK1 SCIN PREPL NDRG4 IQSEC2 PLXNB3 MAP4 EPB41 CPNE5 DCLK2 FGFR2 CKB LRRN1 QKI DIRAS1 ATP2B1 NAPB MAP1B CRMP1 CCP110 PI4KA ROGDI PEA15 RTN3 SV2B ELOVL1 TMEM63A ARHGAP44 TSPAN9 CLIP2 ANK2 LMO4 LHPP CLASP2 FOCAD SNCG HPCAL1 DPYSL2 MPP2 ATP6V0A1 CHN2 KIF13B WDR47 CNTNAP1 PALM2AKAP2 GDI1 PCBP3 ATP9A ANO8 MAGI2 SCN1B ADD2 TUBA1A DTNA FAM168A EDIL3 TLE4 HSPA2 PRKACB TMEM132A PHLPP1 HABP4 ATL1 CYFIP2 ARHGAP23 EPB41L3 MAPRE3 SLC1A3 PCLO SPECC1 SLC39A10 STMN3 CRB2 POLB DGKG CDR2L DNM1 UCHL1 CD99 ODF2 CLSTN1 PNMA2 MADD AGAP2 ABCA2 DLG2 ASPHD2 HSPA12A SEC61A2 WASF1 CYRIA CHD5 KIF21A TMEM181 PTK2B CNKSR2 MBP ATP1A2 FSCN1 FMNL2 ITPKA CARNS1 SPTBN2 YWHAH ANLN STMN1 NECAP1 PLCB4 LANCL2 DAB2IP CDK18 FEZ1 CLIP3 MAP4K4 ABR PADI2 PPP3R1 KCND3 ARFGEF3 NCDN
Column: mmc4.xlsx-Cell_Line_PTM-Gene_names_y

Genes (19): VSIG4 CTSH HLA-DRB5 MSR1 MRC1 LILRB4 HLA-DPB1 DRAM1 SLC39A8 EPAS1 HLA-DRA SLC34A2 HLA-DQA1 C16orf89 LILRB2 HLA-DPA1 IFI30 ALOX5 UPK3B
Column: mmc4.xlsx-PE_samples_PTM-Gene_names_y

Genes (1788): KANK3 KDM4C TOMM40 CPVL ESYT2 CYLD NCF2 STAT1 FYRD1 NIPBL BMS1 CUL4A POLK AGO4 ECE1 ITIH2 POLR2B FYCO1 TLN1 CBL LMOD1 KMT2D RAC3 SF3A1 PJA1 VCAN PGS1 SP100 BRPF3 MEN1 IFI30 DOCK2 INSR RBM8A SURF4 ARL6IP5 CLIC4 BCOR RFC1 LMNB2 IFIT3 IFT52 FAT4 RGL1 MORC3 TYRP1 C1R NAV1 CDC73 MFAP4 PYGL VPS51 CSPG4 LONP2 CMIP LPP SCPEP1 ANK3 FLII PUM1 RTN1 LAMB2 MGARP DCAF5 APOC3 RHOA CRIM1 SRP72 MKRN2 SYNJ1 SLIT3 ARF3 BAZ2A PMEL CNN3 FERMT3 STAM WDFY4 HACL2 HYOU1 TTC28 PREX2 FDPS EIF3L GATA2 PLVAP PACS1 DHX38 MMS19 CSF1R MUTYH CUL4B TSR2 GBF1 CERS2 LGMN PSPC1 APEX1 P3H1 PIAS4 ALDOC SERPINA1 HYAL2 XPNPEP1 EFEMP2 TYK2 SCAF4 ICAM1 AFAP1 H3Y1 CHMP7 STON1 PER1 ING3 RESF1 HIPK2 TRMT61A CARD6 UACA TPST1 PTPRF PZP CD38 EIF1 JCAD HNRNPL UXT FN1 IGLL1 DCTN3 UTP20 TOX4 FOSL2 RNF40 RBBP4 CRKL SNX30 NELFA PML GPRIN2 PREX1 SF3B4 RBMX NR4A1 MTPN COG7 COPS7A EEF1D VCL FHL1 GFPT1 RGS11 ILF2 MANBA VPS52 PRPF19 RCN1 POFUT4 BCAP31 WBP2 GATM EIF1B BTF3 COX6C TRPV2 TTC9C UBR5 MTCH1 HNRNPM RHOC EIF3K ACAP2 FRY NAPSA HSPB1 NFKB1 CRYAB SGPP1 RRAGC MX1 GTF2B TMED5 AMPH MIF HEG1 GAA GPNMB NOS2 C3AR1 GLYR1 STING1 EMP1 TIMP1 CNN2 SVEP1 DDHD2 MARCO IFI6 FRMD1 ASB3 SPNS1 GIPC1 BICD2 NDRG2 COPA GNAT2 AKT1 GCN1 SNX14 HSD17B10 OCLN TNS3 IRS2 WDR35 MYO1F EXOC3 HSDL1 ACTN1 CSTF2 MMRN1 AHSG FYN CRTAP ERG ITIH4 DAAM2 CEL FARP1 CNN1 CEP89 CIZ1 RHOT1 COG1 SYN1 TWF1 BAZ1B MACF1 MUC16 IRF9 UQCRC1 CDAN1 SENP7 NRP1 MYH14 EPB41 SS18 DTNA ALYREF KRT8 MATR3 LDHA PYGM H2BC12L FEZ1 COX7C VAT1 PHEX DRG1 PCSK2 CADM3 NACC2 SND1 VPS25 WIZ TMTC3 TMED7 SLC26A3 THOC5 SYVN1 HPS5 NOVA2 AP3M1 TIPRL EPB42 GSDMD STAU1 QSOX1 ADNP ITM2A CLIC5 FADS3 NMRK1 TMOD3 TMED3 PPP5C WDR45 MGP CCNB3 CPSF1 RINT1 YPEL5 ITPR3 CHD6 EXOC1 ANO3 CD34 SNX2 TPP1 BLTP2 SBNO1 TSC2 CTSG TLN2 OXA1L HK1 LRP1 RAB3IL1 UBA3 ANXA4 OSGEP PIGS G3BP1 COPB2 MS4A7 EEPD1 PPIP5K2 GSAP CASP2 IREB2 TUSC3 ITFG2 NMD3 C5AR1 P4HTM LAMP1 SKIL SUSD2 RGPD4 ADAM12 CDK19 KEAP1 ABCB4 SCARF2 UEVLD TBCD ITLN1 EDEM2 SNAP91 TLR7 RPA1 QKI COPG1 ANAPC16 SMAD2 APOBEC3H STK24 FMNL1 IFI44 LRRN4 IGF2R CEMIP GNAQ TSR1 XRCC6 TRIB1 PLIN3 TEP1 THEM6 STK35 HLA-DPB1 GGA2 BLTP1 NISCH USP9X POMT1 PTPRK MRC1 PIN1 ASCC1 MCM5 CD79A BBS10 DUT SMC1A TLE5 PKP1 HOOK2 ACSS2 CHD4 HTRA1 AQR NIP7 SNRPD3 FMOD PPWD1 THSD4 OGA CNOT1 SPRY3 PODN TCF12 PCNT NMI UPK1A TOP1 FEM1C DDAH1 ZMIZ1 STRC ZNRD2 NFIB FGR NONO PPM1D CCNF BTBD7 EGR4 ADCY6 SRRM1 KIF25 ISOC2 DCAF1 PRKDC BTRC BMPR2 AXIN2 PDS5A VPS35 SMC1B VAMP7 MCL1 SRRM2 PYHIN1 PADI4 TRIM21 KDM4A BANF1 ATRX MYL6B BCAM SYNE1 UTP6 DDX6 IMP3 LRP2 IL16 GBP2 ERAP1 AP1M2 IL3RA AGR2 WSB1 GPX3 DDX31 NSD2 ATP5PO PEPC SCIN AKAP9 C6orf58 BCAS2 KTN1 ROBO4 PEF1 HELZ MDN1 MED23 TSPO NDRG1 MAST4 TTF2 CCNI WDR82 XRN2 NRDC ANK2 NEO1 UQCC5 IGBP1 INF2 HLA-B DYSF PARP4 VPS8 DCTN5 HLA-DRB5 THBS2 LBR CLYBL PTAFR AGL PDS5B DDX23 FBXO7 ARRB1 CHPF2 PHRF1 AP1B1 SF3B3 EEF2 AIG1 HGF SYNE2 SUN2 GPX8 TEK CCNG1 PBRM1 BUD23 DPP4 CALM2 CD93 EVI5 MX2 SNRPD2 SMAP2 MGST1 CD109 PLD3 NID1 SAMD8 HERC3 RPTOR EXOC4 EPAS1 APOA4 FANCA MOB1B RASIP1 IFT57 THRB CHAF1B ID2 TKT TFG LUM SPTA1 PCBP3 DHX29 WDR19 PTBP1 PODXL DAPK3 ATP6AP2 WDR81 RB1 EIF3E CCT6A SYTL2 MAF1 IGFBP6 ARPC2 G2E3 ID3 ASAH1 RAF1 CDC42BPB MYO1G CD44 HEXB FABP4 SIN3A IPO9 PI4KA FRZB SYNC CRP P2RX1 TOP2A POLR1D PIAS1 COX11 IL32 PTPRC RRAGB GGH HEY2 COPS6 FUBP3 PRELP CDC42BPG HCK TRIB2 GABPA KLHL7 MAEA NEK7 MOGS APOB DEGS1 CAP1 RPP21 NPL STMP1 SP110 PDIA6 PKN3 NCDN BIN2 PEAK1 WFS1 RBM47 SULF2 SIL1 SUPV3L1 TBX3 KRT7 HBB NRP2 FCN2 PTPRB FIS1 ACTG1 TLE1 TBXAS1 SNX18 XAB2 PPIA AGAP3 LAMA3 SPG21 IST1 HDAC2 NRIP1 NUMA1 CAV1 IFIT2 PKP3 SCP2 IRF7 GRB2 DCTN2 ADAM9 BBS2 ZER1 HELZ2 RTCB GRHPR ERBIN NUDT9 WDR44 KDM3A TMED9 EHD4 DMBT1 FOLR1 RRBP1 SFPQ RAMP2 ARSB MCM3 HK3 PAIP1 PPM1B RREB1 FGD3 TNXB SGK1 C1RL ELP1 INTS9 RER1 MYL6 COQ6 AQP1 AAMP IGSF6 ALDH5A1 PGM5 SCN2A PHGDH PCNA GNS MBNL1 AHCTF1 TAAR2 SFTPD CLIC2 FAF2 SNX1 AP2B1 ZW10 LUZP1 TWF2 DHCR7 RPGR NAA20 OR1A2 DERL1 SAA2 COPZ1 AMZ2 ANXA7 ARF4 CDK17 ERH SMC4 HLA-DPA1 ADD1 CELF2 ACE LATS2 ZBTB2 NPR2 ATP9B ANXA3 RPIA EFEMP1 FGD5 HRG APOL1 TES TCF21 PHB2 SF3B1 DEK ATP7A VPS53 MDC1 KIF2A SLK CIAO2B FOXP1 UCHL5 GPA33 NUP93 MAT2B SS18L1 NEURL1 ALPK1 KMO PARN JUN CNPY3 LRRK2 HBP1 SARAF LAMA2 HINT1 GNAZ NEDD9 PLP2 ADIPOR2 RALA TKTL2 KCTD3 SAMD9 ROCK1 FZD6 RRAS ISYNA1 CSN2 PRR5L PON1 HIGD2A ZBTB1 YIF1A MED14 KDM1A DCXR ILK CNTFR RBM39 XRCC5 UFD1 BTD CPNE2 KANK2 UQCRC2 GNB1 SRA1 ABHD6 GCDH UBA7 ZYX PKD1 SOAT1 WDR11 SYNE3 ABCE1 NQO1 MCMBP RUSF1 NUAK1 RGS5 HLA-DRB3 FKBP3 KIT PALM2AKAP2 KLF10 LZTS2 VIPR1 UBA1 EP300 NSF TANC1 TOMM6 CASP4 CD63 GALC NPTX2 CALU CD302 AP1G2 TACC2 ATP6V0A1 STRN MEP1A SRPRA ANXA11 CUL3 MERTK CLCC1 SUN1 SLFN5 MEF2A PTPRJ LBP SIK3 ARSA PIGR GNAI2 EXOC5 PLTP CCND2 AS3MT HM13 CDH11 KDM2A ABCB7 CBX4 DCLK1 RELN PNPO KLF6 LAMC2 CPNE1 PAXX TCF4 STIP1 SQOR AQP4 SKI MCCC2 GSTM2 GPX5 NPNT TPM4 RHD SLC25A6 OBSCN APOC2 GSTT1 PTK7 PABPC4 ALDOB VWF CROCC BBX AP2S1 ARPC3 MT-CO2 COPS8 NINL LRP8 MTMR4 PSMD6 GNLY ICAM3 PSME1 SNRK RBP2 ZFR PNO1 TAMALIN KLRD1 HLA-DQB2 IPO7 MTDH FBLN1 LAMB1 DDX24 CPN2 NUMB CNOT9 WIPI2 PGK1 CAV2 TFRC MCM2 MYH10 SRSF5 NCOA4 ATOX1 PPM1F ASAP1 DDB1 SCAP MSH2 REST SYAP1 PTGR1 CSN3 PIAS3 CETN2 SEC62 OLA1 GIPR ARMC8 WAPL DOCK8 EXT2 FMO2 AOC2 NFKB2 C1QA DRAM1 GTF2I ACAT1 HNRNPR MYO5A DCUN1D1 ABCA3 H1-10 RAN SUPT5H BCL9L JAK1 RIN2 RP2 ACSL4 SSBP1 HLA-C KCNH6 EIF3H NPDC1 LCA5 NME1 C2 CPT1C CRBN GPT NID2 HMOX1 ORM1 ANK1 YKT6 RGS2 FOXF1 BAHD1 ABCA1 ILF3 POMP FMO3 CASP1 NR1D2 IER2 PSMD1 CFB KSR1 DLEC1 TFE3 CPED1 PALMD XPO5 EIF3D LRMDA PTK2 SHOC2 GAMT TBCK CTSE PDCD11 EWSR1 ECSCR UBE2M PTPRO TRIP4 SDR16C5 PGAM1 VPS16 PTBP3 PCBP1 WDR6 CELF1 MYH3 LRCH1 GRB10 STRAP AFF4 GFPT2 PYGB PTOV1 AP1M1 APOC1 WDR1 TASOR STOM TXNIP BCAT1 MATK SPAG1 RACK1 SCYL2 EMC3 HNMT DCTN1 CGNL1 PTGDS PPP4R2 MBL2 CCND3 NOL9 SAA4 RPN2 SRP54 WWTR1 ALDH2 CHD7 TNNC1 DSG3 THSD1 SGCB NUDC AAR2 GDPD1 WDR47 SMG9 GSPT2 WIF1 CSNK2B FOS MYO5B RAB4A KLHL27 DGKA NFAM1 LDHB RALY DOK3 MYO5C C9orf78 FURIN APEH SARNP BAG6 MYZAP ADAR GPX7 KMT2A GBP4 ATP5PD SIRPA ING5 SDE2 DHX16 SOS2 SLC44A1 CD99 FPR1 PEPD DDX3X SASH3 TGIF1 MCF2L EEF1B2 ACAP1 STRBP HNRNPF CD46 HLTF DAAM1 RAPH1 HACD2 FETUB STX3 TMC6 NFKBIA ATXN10 RBMS2 CAB39 MIA2 FBXO3 LYN CYB5A MYEF2 FAT3 FMNL2 TNPO2 HARS1 SNW1 EIF3F IFRD1 ACLY SCRN1 CALR GBP3 UBR4 DHRS7 PAQR8 YIPF5 ECPAS BACC1 VASP KRT84 MUC1 CHPT1 NCOR1 VCAM1 RPAP3 PLS1 OTC NFAT5 MMP8 POLR3B TLR2 TRAF2 ETV6 KDM5D LYNX1 NUBP1 STK36 ZMYM3 CEP97 APOA2 EDEM1 HTT UQCRQ APOE PDPK1 C1QB HNRNPK MSMO1 RAB6B CD14 DHRS3 MVP HADHB MAP1B MEGF8 MMRN2 COPS5 NNMT TP53BP2 EIF3A UBA5 COPS4 STAG1 PTPRS NEFL PPM1J STIM2 SLC14A1 AFF1 IRF3 RPAP1 AHSA1 HLA-DRB4 SGTA MAPK8IP3 MILR1 LAMA5 PEX12 FOLR2 MMP14 VPS11 CUBN EHD1 APH1B AOC3 RBM4B ATXN2 NPR1 PARP2 ZFPM2 MYO9B TAPBP BAG3 ZNFX1 RBMS1 SNTB1 NEK6 PECR IL7R NCOR2 ADH1B U2SURP COX5A MYLK JCHAIN ACSL3 OTUD1 FCGBP NOP9 ILRUN GNAI1 MTBP ELP2 CHTOP CD55 GBP1 SRSF4 GGT5 GNAO1 ABCF3 XRN1 SPEM1 FLOT2 UCKL1 OBSL1 CIITA PSMD4 TAF9B KLHL6 TLE3 SCEL UAP1 CCL21 ELN IFIH1 OPA3 TAP2 MCM4 RSU1 DPP9 DOCK1 OAS1 KLHL8 HERC1 NPC1 TIMM23 PBLD TCEA1 CHMP3 SYN2 TRIP12 GALK1 GREM1 VDAC1 OGT LMO1 DOCK4 LRCH3 MAPK1 BTG1 GP1BA TCAF1 SGF29 LAMC1 CLSTN3 GLIPR2 H1-0 PSMD2 ARFGEF1 CLINT1 NICN1 TRIM28 TNPO1 HMCN1 PRDM2 DPYD STUB1 WWC2 LASP1 SIDT2 SYF2 ALDOA MYH11 UBE2N FLNC PRG4 BHMT SRF E2F4 TP53 CCDC6 PCID2 SMC5 RNF31 URB2 CCPG1 FNTA LGR5 UBR3 TREX1 TJP2 BIN1 CCZ1B WASL ITPR1 MNDA PRMT1 CR1 PAK4 TELO2 SPCS3 RBM5 DDX18 YAP1 ASPH ARL4D COX14 PKN1 MED24 APOF SNX19 NPM1 ADRM1 MPEG1 SERPINF2 ABR EGFR PRDX1 RAB7A TOP2B U2AF2 PLCG1 RBBP7 APLP2 GSTM1 PHF3 S100A6 UTRN CAPZB SAA1 RCC2 HSF1 ARF5 ARL8B CDC7 RBL2 CDKL5 RTN4 NT5C3A ETFA PSIP1 MARF1 BICC1 HSBP1 DYRK4 MBP HIF1A INTS8 TLR3 SAFB PALLD ATM CD68 LSR FOXP4 HLA-A CNDP2 CENPU KDM3B FOXA2 LEPR NPC2 PCDH1 RPRD2 ATP5PF COG3 MBNL2 AKT2 GIT1 CSTF1 PALD1 PABPC3 DNMBP ODF2L TBPL1 HLA-F NCALD PFDN5 CTSA DDX17 HUWE1 P4HA1 USP9Y PLOD3 DDX42 DDX5 EPHB2 BAAT CORO7 ATF6 FOLH1 NOLC1 DHX8 SF3B5 MYO9A DOCK9 RNF38 SELENOH FLNA MALT1 FAAH NHSL1 PON3 UBL3 ACACB ESRP2 MICU1 FBXW11 KRT35 PIM1 ANXA5 ACTN4 EDEM3 MEF2D CEP44 RBM25 GSTP1 NCAM1 ACADM HADHA ANXA1 PLCH1 ABHD2 ELF1 FRYL DEPP1 ZMAT2 IRF1 RAB44 CAND1 SON APMAP PPP6R1 NCF4 COPB1 OSBP TTI1 CUX1 IGF1 PFDN4 AMOT SNED1 CPT1A SERPINA3 EPG5 DERL2 RLF CCAR1 MYLIP CLIP3 TBK1 STAB1 TPT1 PPM1G POGZ SCO1 MAU2 ADIRF FSCN1 BST2 AP2M1 PSMG4 APOA1 STAT3 SAMD3 P2RX7 SCRIB RAB5C PPP1R13B ABCG1 ADK BIRC6 MAP4 SNX4 COPE FRMD8 CDK9 NFYA UBTF STAG2 TAF6 TDRD7 BPTF FKBP9 ANXA2 FBN1 DSC2 SRCAP ERAP2 TJAP1 P4HB ASAP2 GID8 HBD HTRA3 EHD3 PAF1 CDK12 RAB1A CXCL12 SSH3 AP2A1 RAD21 FOXO1 GPC6 UBE2B COX8A LMO7 EVPL GAK RHPN2 SNX8 CCL18 MYO1B CAPG CD58 PABPC1 FBXO21 MED16 DHX15 ROS1 USF1 MYG1 CNTN1 TMED2 KCTD1 SFXN3 ERG28 PTPRA MFN2 YIF1B UBR1 ALG13 ERP44 POLDIP3 CHD3 P4HA2 CD36 MTSS1 PDXK CBR1 ACSL5 HES1 TMBIM4 DNM1L LIFR FABP5 PTBP2 SAMD1 RNF20 KIAA1217 SPTBN1 SSPN NR1H2 RIOK3 HAGH SDC4 DNPEP SYK SAT1 FBXW5 CDC37 PARK7 AP2A2 DEDD STK38 EXOC8 FKBP4 RNF4 IL4R GP5 DOCK3 CPSF2 PIM3 PEBP4 UBE2I PICK1 FYTTD1 RTL8A ARPC4 MTF2 KMT2C TNIK ARCN1 GMFG AP3B1 PCBP2 EHD2 RBMX2 SAMM50 GET3 CSDE1 TIE1 MYH9 SSR1 SYT1 HNRNPD UPK3B PECAM1 MMP15 RIPK1 CCND1 SCN7A BDH2 CDC42 PPIL2 BLVRB TIMM10 MTMR3 NR3C2 FAS SF3B2 EHMT1 ASXL1 HERC2 DMD XPO1 GRIK1 PNRC1 TRRAP TGM2 DAPK1 CUL7 TFPI POLR2A AFMID FRMD6 EDC4 ID1 NSMCE3 NFIC CRY2 SDHA PLIN2 WDR18 WDR48 POTEI HCLS1 VSIG4 RERE ESAM CSRP1 UPF1 DHX9 NIN SLTM FPR3 TEX10 SETD7 HACD4 ITPR2 MCM7 GALNS PIMREG UBR2 LAMB3 GPC3 NOMO2 PLEC ANXA6 MT-ATP8 HNRNPU CKAP5 DHX58 MRS2 PTPRM RBM4 HPRT1 PEG10 HECW2 EMB RAB21 TRAPPC14 GANAB GPX1 TSKU IDH3B APLNR SBF1 MGST3 NCOA2 SF3A3 KDM5A SMU1 RAP1B MFSD1 LDOC1 PPT1 GHITM MYO1C KDM4B CFLAR DDX1 PSMF1 MTCH2 MAGT1 RAB14 SRSF1 DAG1 RUFY1 EMC1 SBDS BLOC1S1 PSME3 NLRP1 PPP1CA PKN2 RNF13 FUS NBR1 STT3A GPN1 PPP6R2 HSPA9 XPO6 C1QC IL6R TRAM1 FLNB VAPA RAB34 MT-CYB JDP2 TBCA PRDX5 SP2 SSRP1 TACC1 KHSRP CD81 CD3D CLMN LIMA1 SOS1 ARAP3 TTC17 MYL9 HYPK ATF7 ABI3BP RASAL2 FOXP2 PPP6R3 OSCP1 OS9 UBE2Z WDR91 GFAP MET MUC5B COG5 NFIL3 RAP1A SPART PPP4C KNG1 EEF1A1 NAV2 PTGIS EDNRB PIN4 ESYT1 ACADS ATP6V0C SPECC1L AMD1 NFKBIE IRAK2 ADIPOR1 ATN1 CRYM STAT6 TPR FOXJ3 MTURN NAA15 TPGS2 UBN2 EPN2 CIB1 SPAG9 TAF1 AHR BCAR3 ENPP2 HGD SAE1 TKFC FKBP8 MYO6 USPL1 SNX17 RAP2A SNRPA GPS2 FTO IPO4 SSU72 FLOT1 TLR8 RPN1 MDFIC DDAH2
Column: mmc4.xlsx-Benign_lung_PTM-Accession_1

Paper: PMC11929013
